Paper: PMC7821166 (part 2 of 3)
Source: Rummagene, which extracts columns of genes from supplementary tables. Genes are given as human symbols even where the study used another organism, and not in the table's order.

Column: Table_2.xlsx-Downregulated_Genes-Unnamed_0
Caption: top 100 upregulated and downregulated genes shown in Figure 1B ( Figure 1B and **Supplementary Table S2**)  Click here for additional data file
Genes (2370): SMIM15 RDH11 TMED7 INAFM2 NDUFB5 GNAI1 ADAM9 LHFPL7 RPS23 RAB18 PTGR3 ANK3 BPIFB1 PARL ARFIP2 BTBD3 NRG2 CGREF1 ZNF16 HEBP2 TRIM37 C2orf69 IQUB GET1 RASEF PCP4 MACF1 BEX5 FNBP1L TCTN2 SLC2A10 ARL6IP5 ERI2 TMEM87A MCTP2 KAT8 GOT2 MMADHC UAP1 RPL15 SENP2 SH3PXD2B CUL4A BOLA3 TMEM92 MRPS7 PADI1 HSPA9 SNAP23 PI15 RARS1 PTGR1 MAGI1 FAM107B RBIS KIF21A UBE2V2 NEDD4L HMGCS1 ZNF507 BRINP3 PERP PGRMC1 TBC1D20 ZNF91 TMEM128 MRPS17 MRPL47 ZNF639 UGT8 RAB4A KCNK3 MRPL36 RWDD1 DESI2 SH3D19 MAGI2 RPL4 ST3GAL4 PARK7 TXNL1 UBR7 METTL2B PRICKLE2 RBM47 MCCC1 S100A14 UQCRFS1 BAG1 DUSP19 COPA EPCAM MTCH2 PAIP2B ARMCX6 CLTRN ARHGAP32 EHHADH LURAP1L VAT1L HSDL1 GLCE TSPAN13 BCHE GINM1 TANC1 RNF180 ACAA1 PLEKHB1 TRAPPC13 TMED10 FAM228B SALL3 SNX13 DYNLT3 ATP5MK ADGRB3 PTTG1IP SETD6 PTER GPSM2 TEX9 GREM2 SEH1L ATP7B LGALS3 KCTD3 ATP6V1D RPL35A TOM1L1 MYRIP ILDR1 ZNF844 SLC7A8 MPHOSPH10 BAMBI ANKRD35 LPP ZBED3 PPA2 DPM1 MRS2 TMEM123 SCARB2 CLTA ADCY2 RANBP9 CMPK1 CA10 EIF2S3 NDUFAB1 ATP13A3 GMDS UBE2K EMC3 ATP1B1 SSR3 SBF2 FBXL5 USP53 SERAC1 DTD2 NIPSNAP2 BAG5 OSBP IQCK PRKAA2 SLC44A3 AP2B1 SHLD2 COX5B SCOC LIN7C TSKU ISCA1 ERGIC3 HLCS CMTM4 PIGK LIG3 GIPC1 PSEN1 NBR1 PSMD5 APLP2 IPO7 ARMH4 NUDT15 SMIM7 UEVLD TSN RCBTB2 SEMA3E SLC46A1 LDHA ATXN10 B3GALT1 ZNF483 PRKAG1 SCAMP1 RNF185 HSD17B12 CD55 SLC49A4 CPD MTUS1 ZNF770 PTGR2 YBX3 MYNN TRIM2 MPZL2 RNASE4 TSNAX SLC37A3 TMF1 MINDY2 NFIB HMGB3 YES1 ZNF813 PPARA SLC2A13 NCSTN CALM2 KIF1C TXNDC12 SNX7 KCTD15 KHDRBS3 PIK3C2A MRPS15 PXDC1 GSTA2 PDE3B MAL2 TUSC1 C1QTNF7 XPR1 P3H4 PLA2G12A VAPB RHOU RABL3 TGFBR3 SMYD1 YWHAE PTPMT1 ATP5MJ BTD COQ3 SGMS2 RNLS RFK SLC35A3 BAG3 ZNF750 ST7 UQCRB DEPDC4 CHMP2B NDUFA5 MOCS2 BEX3 TVP23B PARD3 HSD17B4 PON2 PBX1 RPL32 DTWD2 GAREM1 TUBB4B C11orf71 SPTLC2 PDE4D TUFT1 SMAD5 PPP2R5A PSMD12 TSPAN6 ALDH1L1 SERPINB6 GTF2H5 AK4 OSBPL1A ENPP4 CYB5R2 PEX1 SDCBP GABRB1 MTURN FEM1B FLRT3 TMEM135 NEK4 ICA1L SH3BP4 UQCRHL PPP2R3A GLRX2 STYK1 GNMT DCTN1 PEX10 ARSK NIPAL1 UGGT2 TYW3 TXNRD3 CACNA1D NDUFA1 PPIL1 OCIAD1 EPHX1 TM9SF4 TMEM120B FAM199X TATDN1 AIMP1 CAST SLC39A8 VWA3B GPN3 ANO6 PHAX SELENOM METTL26 ABHD10 PDIA3 NDRG2 PRRC1 DEPTOR EIF2A ZW10 SPTY2D1 TGFBR1 NQO1 MTFR1 PAM RAB5A FAM76A LDLRAD3 ANXA7 SLC25A13 TMPRSS11A COX7A2 CCDC110 GPR160 SH3RF1 IRX6 KLHL24 ELL2 MORN4 CREB3L4 CRK RBBP7 GNPDA2 SGCD TMEM106B TCF7L2 PCYOX1 PRDM5 PGM3 EBP UQCRC2 TPD52L1 SRA1 SNX24 CRCP DAP DOCK9 NEDD9 STK31 ZMPSTE24 TCEAL7 MRPL17 ITGA2 TWF1 NCMAP PPCS ATP5F1C C9orf85 ANG ATP5PF GYG2 ZNF605 MORC4 STIM1 SLC35E3 SLC31A1 PPP4R2 REXO2 ZFYVE21 NKAIN3 IFT81 ATRN ZBTB8A TSLIG3A BZW1 CCDC39 RPL7L1 SCGB3A1 MORF4L2 MORN2 GCSH ATP5PB ENSA DSEL KCTD1 PRELID3B RNF141 RPF2 VAPA RET PDGFD TIGD4 DSG2 EIF3L TMEM167A CLVS1 DMRTA1 FASTKD2 MAGED2 NDUFC1 PCDHB9 ZNF875 MAPK8IP1 PPP1CB PABPC1L2B PDHA1 TIMM9 TPM2 SYNJ2BP GALNT12 BPGM BCCIP PJA2 UBXN10 KIAA1549 ANXA4 LANCL1 SAR1A RETREG1 DHRS3 OLA1 OCRL TEAD1 ALG2 ECRG4 KLHL9 ALDH1A3 CHCHD2 ARHGEF38 ZDHHC16 RALGAPA1 COX7C PGAP1 ITM2B KYAT3 GPT2 SKIC8 HCAR2 CASD1 ENPP3 UTP11 KDM5B ENC1 EFNA1 ATP5PO CALU CERT1 NDUFB1 NIM1K RGMB HIPK3 MLXIPL MIB1 PDSS1 SH3GLB1 MFN1 CEP126 ITPRID2 ING5 CADM1 MAP3K15 SCP2 PRKAG2 SLITRK5 CYB5D1 USO1 UBE2F RHOC TXN BRCC3 USP1 ZNF429 FGGY COBLL1 PALS1 CASK SRRM5 KDELR1 CYSTM1 IRF6 NECTIN3 NME5 TCEAL9 KIF9 FH PLXNA2 GHITM SRGAP1 MMGT1 PLA2G4A USP25 GFPT1 AACS RAI14 VPS35 DENND2B SPATA18 DYNC2H1 PPP1R13B ABAT ALG14 TMX2 PIK3R1 ELAC1 CKMT1B VEZF1 ZNF331 OPHN1 KIAA1671 ACTG2 IQGAP2 WSB2 F11R TTC8 TMEM167B ADSS1 ZNF664 TCN1 RAB6C MRPL19 WRNIP1 DENND11 STOX2 C11orf58 STK3 GLRB ALDH6A1 LPGAT1 KPNA6 GLUD1 AIG1 NEXMIF IQGAP1 FAM8A1 NUCB2 ITGB8 CCSER1 VKORC1L1 PAPSS1 KIF16B BEND3 ZNF761 ARFGEF1 CHST9 ANKMY2 ALG9 TRIQK ZNF69 TCEA1 FZD6 EPB41L1 CEBPZOS DYM SH2D4A LPAR6 CHRM3 RMND5A TPRKB TADA1 ASS1 SYPL1 MDH1 TMEM237 KLF9 DOCK5 LCA5L BSDC1 AGR2 ERG28 NAA35 DAD1 VTI1B SWT1 FAN1 IGBP1 ATP5ME SLC45A4 NSUN7 SLC11A2 TRNP1 MFSD1 NDUFB10 MRPL33 SMAD4 CNPY2 C2orf76 CLSTN1 ACAT1 OPA1 TMTC3 ARSD PRKAR2B GTF3C4 DRD2 SLC41A2 MGST1 MPP7 SIK2 SYAP1 KLHL8 MANSC1 GID4 RNMT RNF152 GNB1 ZFHX3 HNRNPAB REPS2 PIGM JKAMP SPTSSA TNFRSF11A SLC9A2 PCNP SLC38A2 PHKB BRK1 ARFGEF3 ZNF440 NDUFS6 PKNOX2 MCEE SNX5 SLC39A11 NAALADL2 GNL3 ST13 DENR KCNG3 ATPSCKMT ESRP2 CETN2 ETV1 GABRG3 COG6 DHX32 RPL6 ARV1 LOXL4 LMBR1 GORASP2 CMAS ATP9A RACK1 SLC35A5 EIF3J IRX3 EEF1AKMT1 EXD2 ZNF816 RALB EEF2K EMP2 ALAD PVR TMEM253 STK39 MSRB2 USP30 CCPG1 ADIPOR2 CREG1 WWC2 LAMTOR3 NNAT SPATA6 REEP3 KMT5A ALDH9A1 UACA ZNF24 RAB11A UGDH CTTN NIPAL3 PHACTR3 RAB9A DMTN SMIM1 RPL5 SARAF QPCT AQP4 STMN2 GALNT5 CTSF PCMTD1 ITGB5 ERMAP MID2 FKBP4 LRRC59 PRR15L CDC37L1 SLC39A7 CABS1 EIF2S2 PEDS1 AFMID BACE2 HIF1A MIGA1 TOX3 NADK2 SLC22A3 KDELR2 ZNF562 LRBA COPZ1 CD164 PMEPA1 CFAP69 GPR146 ADGRG2 EXPH5 EFCAB14 PEX13 FAT1 MTA3 TM9SF2 PAFAH1B1 RAB14 DNAH14 AP1G1 ALOX15B ZBTB16 MOAP1 SUCLA2 WASF3 COX20 CHST6 CMBL CYP4Z1 MKKS TLCD1 TMBIM6 ADIPOR1 DUT ADAMTS19 LRTOMT BMP4 DNAJC3 KIAA1217 CCNB1IP1 MRAP2 TJP2 RPL11 SEC23IP HADH ERBB4 KBTBD11 PKP4 GCLC NR1D2 MPHOSPH6 PRSS23 DCXR IFT22 SMIM3 SYTL4 SLC38A4 MRPL13 RRM1 MIX23 RPL37A NAPG CNKSR3 NAE1 ZNF565 ZNF229 AMOTL1 LTAP1 PPP2CB ARB2A SUSD1 KLHDC10 ASRGL1 KLHL15 CLMN DHRS13 APOO IARS2 PTPN3 SYNC DCTN4 ALDH1A1 TM9SF3 C5orf46 PCDHGB6 GRAMD2B B3GNT3 ACVR2A PPP6C GNPAT POLR2K SLC35B3 USP33 SC5D AKAP1 SERINC1 NGRN IL17RD ARFGAP3 PAFAH1B2 MBLAC2 YIPF5 KTN1 EMC7 BEND7 SLC5A1 COPB1 ARLN TAF9B RAVER2 ATG5 DNAJC12 ADCY6 PLD6 KIAA1191 TGM3 NDUFV2 B4GALT1 LIMK2 GULP1 TMEM68 COX6A1 POGLUT3 MCUR1 CISD1 UBA5 TMTC4 CROT PRRG4 TIMM23 ZNF433 ARHGAP21 ZBTB41 MAP7 SERBP1 TMEM50A PRKAR2A PCDHB3 MYCN ARL8B TRMT5 RNF11 GPRC5A PDCL PEG3 PCLO RPL9 HAUS4 TMEM248 CAMKK1 GOLPH3L PLPBP OVOL1 FAM120AOS PSD3 CCDC160 IL13RA2 NEK7 LRRC58 ARPC1A MTRES1 TIMCC UBE2H MAOA KLHL27 ZNF662 COA8 SPAG16 ELF2 PDE8A ZFP91 NIPAL2 PGRMC2 PALM2AKAP2 AKAP9 NIT2 EIF3E CYCS PRDX2 ARFIP1 PARD3B CNBP NMNAT1 DRC4 CYP20A1 VPS36 LEPROT PCDHB10 FDFT1 GALNT1 SLC1A1 RARS2 HOOK1 VEGFC USP46 TRIM35 ATF7 ABITRAM CINP IQCH ZNF778 PEX2 CACNB4 GNAS COL11A1 COG3 FBXO45 COQ7 MGAT4A EFNB2 CITED1 COPZ2 SUCO ACTR10 SYDE2 PCCA SLC12A8 ECPAS FKBP7 PEBP4 TACO1 TOPORS ETNK1 ENPP5 NCAM2 TMT1A ASB13 ORC4 GTF2A2 PFN2 GCC2 TRPC4 LONRF2 SMIM14 CD24 AR DSTN NT5C3B ERP44 RIDA MARVELD2 NAP1L5 SULT2B1 CTBS SMC5 RER1 SLC39A9 FBXO36 AKR7A2 INSR NPHP1 CRYBG3 RAB10 SNRNP27 ACADM TSPAN12 CHD9 SAP18 ATG12 VDAC2 GNE RAD23B HADHB FRMD4B ALDH1L2 ZNF677 DDI2 UPRT GOLGA2 GOLGA4 SPRED2 TRPV6 DLG3 RNF5 TOMM70 OAT ACOT13 UTP14C F3 PUM3 GJB2 MRPL35 TMEM14B RAB27B EIF2AK1 DPP4 ANKRD46 COPS8 HDDC2 EIF4B RNF144B KRT4 CHCHD10 SMAP1 CTAGE8 LONRF1 CYB5R1 GPX8 NDFIP1 LRP12 ZDHHC9 PIGP FSAF1 CSDE1 STEAP2 MPC1 PPP6R3 WDR31 CRY2 ENTREP2 GALNT3 ECT2 GALNT11 LCMT2 GSTO2 CFAP300 ELMOD2 SLC39A6 SLC25A40 TCEAL2 PCMT1 DUSP4 HACD3 SLITRK6 SLC9D1 TBX10 SYTL2 EPB41L5 CD46 SEC11C MT1E SMIM10 MRPL3 CAPZA2 DDAH1 LGR4 LIPH ACO1 ARCN1 KANSL1L GPR180 DHTKD1 SLC35F5 FNIP1 GMPS SAT2 HIGD1A YIPF4 ORMDL2 LDOC1 VANGL1 SCMH1 REPS1 ADPRHL1 KIAA0319L GFM2 SLC39A14 SPATS2L ZFR SNX3 RNF128 ROCK2 SNX9 EXT2 PET100 IRX2 CCDC25 KRT17 PDCD6IP STRN3 COPS2 GFM1 SELENOI UQCRH STT3A PEBP1 TCFL5 SLAIN2 SLC35B2 ABHD11 RASSF8 SAR1B ANXA3 GPHN WFDC1 NHERF1 ADGRV1 NFU1 CDH1 RPGRIP1L TALDO1 UQCR10 MRPL30 CCT6B SRP54 SDHAF3 GXYLT2 SMARCA1 PLEKHA5 CPNE3 C6orf89 WDR43 C1orf115 TFB2M CDC50B PIK3C2G JADE1 SLC30A7 COQ10B NUDT9 TPMT MIEN1 RPP30 LSM3 ICMT GOLT1B FAXC HSBP1 GOLPH3 FRK ZNF704 PDGFA SUDS3 SLITRK3 AZIN1 OGFRL1 CBY1 PARVA APOOL NAA30 TBC1D30 MKLN1 PEX7 RPS3A GOSR1 ZCWPW2 ACACA TMEM170B MIER3 TIMP1 SCRN3 THSD4 GK SPIDR TEX2 METTL9 MAP9 ATP5MF ARPP19 AFDN SBDS ETV4 IDH3A FGD4 ING2 MFSD6 SLC35C1 NDUFA12 MB SIX4 KCNH5 CEACAM6 AK9 LAMP2 ELOVL6 GALNT18 CRNKL1 CPE C5orf24 PNPLA4 ODR4 TRIP11 UBE2B MYO5B TPT1 TCTN1 CAPN2 NPY5R MEGF9 AHCYL1 ARL3 FAM184A AGPS PCDHGB4 CTDSPL RHEB PTS CCDC121 SLC25A17 PCDHGA8 MIPEP SPINT2 TCEA3 PIAS2 RBBP8 EIF1AX NPTN CLN5 SMAD1 ALCAM SNRPD3 TBC1D22B MT1G NANP PIGW MTMR2 STEAP4 HPSE2 ATPAF1 FZD4 ZNF667 NT5DC3 ZNF398 BNIP3L PLEKHA3 DHX40 TBC1D15 B3GNT5 BBOF1 RPL10A TC2N ZNF528 DOP1B ATP2C1 RPRD1A RTN4 MYL12B PPM1L GGCX ANKIB1 EEA1 UBE3A INSIG1 GOT1 OAZ3 PGGT1B ALX1 TPRG1L TMEM17 MRPS21 EEF1AKMT2 GOLGB1 CHMP3 TBX3 FUT4 DCBLD1 SLC30A5 UNC80 CNTN3 FZD3 STX19 ZC3H14 ATP6V1G1 EDA MRPL34 ASAH1 MRPL22 KRT10 SEC63 UBE2Q2 SOCS6 IRGQ AGAP1 CIPC PLPP5 C19orf33 CDC50A ETFA HYKK CCNC PRKAA1 SLC25A37 TOB1 SLC25A3 BORCS7 PABPC1 HIGD2A TAX1BP1 MXRA7 P4HA2 RTN3 AP5M1 SMIM19 TCEAL4 HADHA CDK2AP1 DEGS2 PRUNE2 SERTAD4 PDE7B ALG11 GABARAP UFC1 NBEAL1 SIAH2 EIF2D USP54 FAM20B ACER3 CFAP298 SNRPN ENOSF1 RRAS2 ARL6IP1 RRAGA CCDC125 YAP1 ZNF283 DHX29 HYAL1 GNPNAT1 HSDL2 SVIP MYZAP C2orf15 EIF3H TMEM14C SPR PAWR SERP1 RIN2 SRP9 ADI1 SIAE GLTP SEC24D UBE2D4 MAPK13 DNAJC10 LIMCH1 EPB41L4B ATF6 SLC17A5 ZBED8 PHB1 MCU DLD MPZL1 UBE2R2 TJP1 ZKSCAN2 ESRP1 BBS1 LRRC75B MCFD2 PGCKA1 IDI1 GOLGA5 TOMM6 IL13RA1 AEBP2 VCF2 CAB39 TPM4 COBL TRIAP1 RAB5B PHACTR2 ALDH7A1 DCUN1D4 SATB1 SPART DNAJC28 KGD4 SOWAHC NDFIP2 COPS7A FGF12 C1GALT1C1 XBP1 FUCA1 ZCRB1 CPEB2 GJC3 ADGRA3 SUMO3 CYP1A1 KPNA1 SEC16A ARF4 RNF170 MOSMO SYT7 CLINT1 HINT1 SLC26A2 TSPAN3 SEPHS1 MBTPS2 NDUFB3 SLIT3 PIERCE2 NAA20 RBPMS ZNF503 DNAJB12 DIXDC1 DUSP14 ZNF280D TFAM PDE8B ANAPC16 DYNC2LI1 MUC16 SMAD2 TMEM192 TULP4 ELAPOR1 LRPPRC PRKACB NDUFA9 PPP1R9A PCYT2 B4GALT6 TMA7 CDC5L LMBRD1 DPY19L3 APPL1 RHOBTB3 POLR2C FBXO3 CHN2 CTNNA1 ARMCX2 COX17 FBXO25 RAB17 SVIL MLF1 SEC16B COPG1 PCGF5 ZDHHC6 ABHD17C FUNDC2 RLIG1 TAC1 SOX2 MGST2 DCAF10 NME4 RBKS RUNDC3B MTMR6 HLTF TDP2 COX16 AHI1 TMEM178A TCEAL8 SLC35A1 DPY30 FHDC1 MRPL20 DBI CDS1 SRSF8 YOD1 SOX9 CD164L2 SYCP2 PPP1R11 CDKL5 PPBP COX7A2L MGST3 SORT1 KCNK1 RSL24D1 HEY1 FAM47E TTLL7 UNC5D ZMYND11 ARHGAP29 TSPAN5 BNIP3 MYO1D NET1 PFDN1 CIMAP3 CHMP2A CCNG1 TTC3 TNPO1 RAC1 ITFG1 RAB1A CRPPA LSM1 SSBP2 TMPRSS2 SRPRA KAT2B MYO5C SCRN1 DCUN1D1 ACVR1C NFS1 KIFBP PLD1 DNAJA4 AK7 PAIP1 CD9 APP ANKRD40 TMEM11 TRUB2 DPCD MAST4 RAB11FIP1 ATP5F1A FMN1 COA3 PRKRA AMD1 FBXW2 DNAL1 ACBD3 GPBP1L1 STX12 ELOA CYP39A1 TCEAL5 CAMSAP2 TPD52 BAIAP2L1 TMEM59 ARHGAP5 MECOM SAV1 NDUFS1 MAOB DIRAS2 SLC60A1 DNAJC19 RPL34 UNC93A TSG101 UBXN8 TCEAL6 PTP4A1 SDE2 ODAD3 ERLIN2 CFAP68 ACOX1 SCGB2A1 DUSP6 EEF1G MAGEL2 USP43 IYD MNAT1 MME FAM174A LAPTM4A C3orf70 DENND4C SLC16A14 ASB9 UBR3 NEDD4 SAMD5 COXFA4 CFAP65 FERMT2 SAMD8 ATP6V1H ZDHHC2 SLIRP SLC28A3 FAM174B PCBD1 TP53INP2 BCL2L2 ARL6 TMEM131 SPIN4 SPAG1 LNX2 SNCA SLC6A15 SESTD1 YIPF3 CNIH1 PA2G4 ZNF277 SYBU CLVS2 PTPRA SFXN2 FCHO2 YKT6 PPM1H ZHX1 SPRYD7 AMOT DYNC1LI2 EIF4EBP2 THAP9 PRDX5 ATP5IF1 RND3 NLGN1 FGF13 KLF5 TMEM254 ETAA1 GABARAPL2 RIMKLA SCCPDH HK1 SLC25A33 DNASE2B TMEM33 TMED2 ELAPOR2 CLCN3 NUBPL NXPE2 PXDN LMBRD2 TLCD4 TMEM41B SOBP OXR1 CXADR DLG5 SLK ANAPC13 PCDHGB5 ALG8 TXNL4A GMCL1 MRPS28 PPIP5K1 CCDC149 RILPL1 COX6B1 TRIM24 SUCLG1 STAM2 RPL38 RAPGEF2 MTIF2 DNAJC25 SDHAF4 FIS1 CDH26 VPS54 AK3 PDSS2 FAM114A1 CNMD ITIH6 TMEM44 KIF5B ACP3 PIGH DIO2 GSR GCNT3 EIF4EBP1 RNF13 ISOC1 LXN FAM135A BPNT2 ATL1 INTS14 OR2T5 CLTC PPP3CA DYNC2I1 ARMCX3 MLEC RSL1D1 BCKDHB PIAS3 LAD1 TMEM220 AVL9 GAN MRPS23 ADGRL3 MIPOL1 VAMP3 COX6C SERPINB5 ASCL2 IDH1 LMAN1 PGM1 SECISBP2L TSPAN31 FRS2 ZNF587 GGPS1 PSMG3 REV1 HAT1 DDC CPT1A FAM169A MAPK1 FGFRL1 SEC11A RPL23 TRAK2 ACP1 CYB5D2 FBXO8 ZNF654 MRPL18 SPIN1 ANO1 DSP LRIG3 TMEM47 PLEKHA1 PGAP4 JDP2 GLO1 CFAP36 SSC4D RWDD2A TRAPPC3 MPDU1 DCTN6 COG5 C6orf120 PTK2 CHMP5 MMUT PABPC3 TSPAN15 NOSTRIN RDX BEX4 IFT20 TLR5 SLC26A5 NDUFB9 SLC25A36 BTRC DBNDD1 RUFY2 PLCB4 CDH19 CCDC47 SGCB ALDH18A1 GNAQ SELENOT C1GALT1 TBC1D24 LRRC8E KLHL2 MAGT1 ZNF415 ATP5PD TMEM229A PI4K2B SYN2 PLSCR4 CDH10 TMTC2 STAMBP ABLIM1 RAB2A ESD HSPA2 GGCT PRLR TBC1D23 CMTM8 SLC25A16 PRADC1 TIGD2 GLIPR1L2 ENTPD3 NCKAP1 NDNF ZDHHC3 LRP11 RPS24 CNGA1 IMPACT ATP11B SIM2 DUSP3 PAQR3 RRP15 AGL HOMER2 SRXN1 CYP2C19 NMD3 DST FBXO4 ZNF449 ANXA2 SREK1IP1 KDELR3 BECN1 SUOX STX8 SHTN1 RPL23A ATRAID ASPH MKRN2OS FOXP2 EIF2AK3 RPL14 SNX4 SMIM30 PHKA1 AZI2 MAGED1 LRRC1 SETMAR ZBED11 MRPS35 ETFDH POLR3E MTMR10 ADH5 POLR1F INPP5A EPHA5 BFSP1 ZNF112 COPB2 MATCAP2 RAB6A CGRRF1 RRAGD NAMPT NDEL1 ETF1 KLF3 TRIP10 ATG4A ATP6V1E1 HSF2 ABCD3 STX3 PKDREJ MAGI3 ACSL3 KRT18 ADARB2 LRP6 UMAD1 MYH10 LGALSL RHOT1 GALNT7 SLC35E1 MUC21 MPC2 SERPINB11 TOMM20 DCT RAB33B HEXB FAM177A1 ANO10 BMPR1A RB1CC1 IL20RA CEP63 CCDC62 WIPI1 RYBP CDC42BPA SLC71A1 NUS1 MRPS14 YIPF6 SCEL PPM1A CRACDL GLYATL2 TCEAL3 RBBP9 ATP2A2 NT5DC1 SFXN4 MRPL48 EI24 RAB7A ME1 RAB21 PRKCI CALM1 NRG1 SEC24A PIGA ECHDC1 ZNF556 RNF14 ZBTB10 ERO1A DRG1 SLC25A4 DNAJB1 SETD7 LARP4 MPPED2 CHCHD4 STS FNDC4 ACADSB PPP1R1B FGF14 TOMM22 CHUK GPD1L MRPL15 KMT5B HSPA4L PRKAR1A RPL24 SRP14 AFG3L2 NFIA RIMOC1 NENF TMEM9B IPO5 FBXO28 ZNF148 SLMAP KLHL11 KIAA0232 EMC4 MOSPD1 LZTFL1 NUDT4 KDSR SMIM26 CCDC122 ATP6V0E1 ZNF697 ZNF470 SLC19A2 DNAJC16 DDX1 C15orf61 RPL7 MAPK4 FKBP9 FHL2 ENAH SPOPL PXMP4 UNC50 UBL3 VPS26A FAM234B FIGN XK PER2 ATP5MG GSPT1 PAFAH2 RLIM ZNF652 HDHD2 ERLEC1 MRPL42 ZFAND1 HK2 PRKN COX7B CFAP263 CHCHD7 LAMA3 PEX3 BSPRY CERK CYP4B1 CA12 DCBLD2 DNAJC15 CD2AP THOC7 PPP1R36 POLR1C CTNND1 POLR3B DUSP16 CRLS1 SGCE ERICH2 CERS4 GNG12 MEAF6 EEF1A1 EXTL2 TLE5 SFT2D1 PCBD2 PDLIM5 RAB25 CLDN12 TET1 SUMF1 HBS1L SEC24B SLAMF9 HECTD1 GRHPR SPA17 TMX4 ITGBL1 CCDC186 DYNLT1 CRYM PIGN PITPNA UBL4A PTPN21 ARHGEF12 PCDHB14 MAP3K13 LRRFIP1 PRELID2 PCDHB16 QSER1 MIMS2 RIOX2 MIA3 POC1B OSBPL2 AP3S1 TUBAL3 RPL22 SLC30A9 TMEM183A ARIH1 OPN4 DLAT SLC35F1 RGCC CD63 B3GALNT1 RCN2 KIAA1143 DHRS7B IFTAP PIP4K2C NR4A2 FNIP2 PRRG1 PIGX NDUFS4 FGF10 POF1B LYRM1 NDUFAF2 SERINC3 KANK4 TPD52L2 TMEM245 PARM1 MAPK6 BNIP1 FBXO33 TWSG1 CAB39L SPARCL1 RPS4X ALG5 CATSPERB TTC39C URI1 PDZD2 PEX19 DHRSX TMEM144 GATM ACVR1 NRG4 HSPE1 HACD2 IFT46 CA2 FOXP1 CFD XPNPEP3 STRAP SDHB ARL15 PAX9 TMEM45A TMEM45B PLS1 GRSF1 RHOB RWDD2B WASL G3BP2 HIBADH SLC30A6 MAP1LC3C CHM YWHAQ EEF1AKMT3 GOLM2 EID1 HEBP1 MKRN1 AP1S1 GABARAPL1 DSC2 CAV2 SHANK2 DYNC1I2 ANAPC15 DMAC1 PATJ STK38L TFAP2C GPC4 MTUS2 PLA2G2C SEC31A TBC1D8B SKP1 CRYL1 GOLM1 MMAB TMCO1 ETFRF1 FAM120B COMMD10 TOR1AIP2 NDUFAF4 FAF1 TMEM117 TPST1 ABRAXAS2 PDCD4 TFDP2 GLUL ZFAND2A ENTPD7 DBT DPY19L4 NDUFC2 LZIC CCNI APOD PARD6B ZFYVE9 PYM1 RTRAF CCDC6 HSP90AB1 PANK3 IRS2 EIF4G2 OSCP1 APPBP2 RNF130 NANS UFL1 SGMS1 PITX2 UBB USP16 PTGER3 COPS4 MIA2 RPE65 KCTD9 UGP2 SNTB1 CSNK2A1 SETD3 PTPN11 GPRC5D ERGIC1 PCDH20 SPTLC1 ITCH VDAC3 PIWIL4 CTPS2 EGLN1 ARL1 RANBP2 CUL5 RABGAP1 ZNF823 TMEM263 ZSCAN21 TMBIM4 ERGIC2 OCLN EHF KRAS DNAH7 SQLE LRATD2 OST4 RND2 CAT UBAP1 MYLK RASSF3 LYPLA1 ACADL UQCRQ CA4 TMX1 ESYT2 DCTN2 OVGP1 BLTP3B ITGB1 PBLD IRX1 NUDT16 CTAGE1 NDUFA8 SORBS1 RPS6KA6 ARHGAP12 MAP2K4 ASAP3 KIF3B HINT3 CHP1 ARHGEF26 TMEM61 PSMD6 BTF3 KAZN SUMO1 PREPL BKGD RWDD4 GSKIP QDPR CKAP4 TAF13 ICA1 GPAT4 SLC2A9 MCCC2 AFF4 HACE1 MTMR12 DOCK1 IER3IP1 NCOA4 GCNT1 DCAF6 DNAJB6 FUNDC1 CAMTA1 NUCKS1 ATP5MC3 TSC22D1 SEC62 REEP5 CSNK1A1 WIPF3 HNRNPH2 CTBP2 LMTK2 GFUS NRK TLCD3A ELF5 WWTR1 YME1L1 LPCAT3 GSK3B SURF4 EXOC6B MAP4K3 STAU1 CP FA2H CANX TCP1 FAM229B POLD2 ANKEF1 TRMT10A DNAJA2 THUMPD1 MLH3 EVI5 ANXA5 COPS6 SCYL2 ATP5F1B STRN TMEM181 LANCL2 FAM171B TMEM87B TMEM41A ATP8B1 ACSS3 NXT2 RAB3IP PYGL YIPF1 NSA2 MACO1 CDR2 GSTA1 NPEPPS QSOX1 CPT2 STXBP6 DTD1 LEO1 CYP51A1 CCDC15 ATL3 F2RL1 PUSL1 COQ9 MED21 RYK GPD2 LOX VAMP8 APIP TCEAL1

Column: Table_2.xlsx-80_Common_Genes-Genes
Caption: top 100 upregulated and downregulated genes shown in Figure 1B ( Figure 1B and **Supplementary Table S2**)  Click here for additional data file
Genes (78): FCRL2 TAP1 GBP1 GZMA HLA-DPA1 PRKCB PSMB9 ITGA4 TMEM156 CR2 TAGAP DOCK10 RASSF2 CXCL11 MMP9 IRF8 PTPRC CD3D EPSTI1 SAMSN1 AIM2 LTB NLRC5 FCRLA GPR183 HLA-DRA GBP5 EVI2A HLA-DMB SAMD9L PPP1R16B MCOLN2 DOCK8 IFI27 XAF1 WDFY4 ZC3H12D LCK SELL CXCL9 CD48 CMPK2 ICOS H2BC11 PLAC8 MPEG1 CCR1 C16orf54 CCR7 GZMK RAC2 GMFG IFITM1 FCRL3 MS4A1 CD69 CXCR4 MX1 DOCK2 IFIT3 IFI44L PARP14 CCL19 STAP1 CD2 CXCL13 FCRL1 COTL1 TIGIT BANK1 HLA-F IL7R CD52 STAT1 CYBB SAMD9 CXCL10 SRGN
